Paper: PMC7515829
Source: Rummagene, which extracts columns of genes from supplementary tables. Genes are given as human symbols even where the study used another organism, and not in the table's order.

Column: 41375_2020_801_MOESM1_ESM.docx-0-Gene
Caption: An expanded “Materials and Methods” section is available in Supplemental Information Data **S1**  Supplemental Information Article
Genes (5): ABCB1 HKDC1 HK2 HK1 HK3
